Source: Rummagene, which extracts columns of genes from supplementary tables. Genes are given as human symbols even where the study used another organism, and not in the table's order.

Genes (9): C12orf57, C2, C3, C4A, C5, C6, C7, C9, SUPT20H
Column: 12959_2017_Article_143.nxml--IP
Caption: All patients had markedly absent fibrinogen levels (0 g/l) and prolonged PT >1**2**  Assessment of coagulation markers and bleeding scores with consanguinity/ethnicityC1C2C3C4C5C6C7C8C9C10C11AC11BC12C13C14C15AC15B

Paper: PMC5594472
